Source: Rummagene, which extracts columns of genes from supplementary tables. Genes are given as human symbols even where the study used another organism, and not in the table's order.

Genes (8): DAPK1 GSTM1 PIR CBR3 MGST1 CAT MYH9 GCLC
Column: mmc1.docx-3-Protein

Paper: PMC13539256
